Gene lists read by software from the paper's tables and supplementary files (Rummagene). Names were converted to human gene symbols, whatever the organism studied; row order is not kept.

Genes (6): FN1 TJP1 CDH2 CDH1 SNAI1 VIM
Column: 12951_2025_3406_MOESM1_ESM.docx-1-VIM

Paper: PMC12020310
